Paper: PMC12117586
Source: Rummagene, which extracts columns of genes from supplementary tables. Genes are given as human symbols even where the study used another organism, and not in the table's order.

Column: Table1.docx-0-Gene
Genes (5): NFKB2, AIP, GAPDH, HNRNPH1, UBE2D2
